Gene lists read by software from the paper's tables and supplementary files (Rummagene). Names were converted to human gene symbols, whatever the organism studied; row order is not kept.

Genes (125): ACHE, AGPAT3, AHI1, ARL13B, ARL2BP, ARL3, ATG5, ATG7, ATP8A2, ATXN7, BBS4, BBS5, BSG, CC2D2A, CCDC66, CD36, CDHR1, CEP290, CERKL, CLCN2, CNGA3, CNGB1, CNGB3, CRB1, CRB2, CRX, CX3CR1, CXCR5, DHDDS, DNMT1, DYNC1H1, DYNC1LI1, DZANK1, ELOVL4, EYS, FAM161A, FSCN2, GAS6, GNAT2, GNGT1, GRK1, HDAC6, HSP90AA1, ID4, IFT172, IFT20, IFT56, IFT57, IFT80, IFT88, IQCB1, KIAA0586, KIF17, KIF3A, KIF7, LRAT, LZTFL1, MACF1, MAK, MAP1B, MCOLN1, MEF2D, MERTK, MFSD2A, MITF, MYO7A, NAGLU, NDP, NDRG1, NINL, NPHP4, NR2E3, NXNL2, OAT, OPN1LW, OPN1MW, OPN1SW, OTX1, OTX2, PANK2, PARD3, PCARE, PDE6A, PDE6B, PDE6C, PDE6D, PDE6G, PITPNB, PRCD, PRKCI, PRKCZ, PROM1, PRPF31, PRPH2, PTPN6, RAB28, RAB8A, RBP1, RBP3, RBP4, RCE1, RD3, RHO, ROM1, RORB, RP1, RP1L1, RP2, RPE65, RPGR, RPGRIP1, RS1, SEMA4A, SLC24A1, SOD2, SPATA7, STX3, TMEM216, TMEM67, TOP2B, TTC8, TULP1, VANGL2, VLDLR, WASF3
Column: 41598_2021_3041_MOESM8_ESM.xlsx-工作表1-Gene_Symbol
Caption: There were three clusters contain known OS genes (Supplemental Table **S6**)  Supplementary Information 8

Genes (92): AGPAT4, AGXT2, ARL13A, ARL2, ATP8A1, ATXN7L1, AXL, BCHE, BCO2, CC2D2B, CCR4, CERK, CILK1, CLCN1, CNGA1, CNGB1, CNGB3, CXCR3, DCBLD1, DCHS1, DNAH9, DST, DYNC1LI2, ELOVL5, FAM161B, FBLN2, FSCN1, GNAT1, GNG11, GRK6, HDAC4, HSP90AB1, ID2, IFT140, KIF27, KIF3B, LRP8, MAP1A, MCOLN3, MEF2A, MEGF11, MFSD2B, MYO7B, NDRG3, NIN, NPTN, NR2E1, NXN, OPN1MW, OPN1MW2, OTX1, OTX2, PANK1, PARD3B, PDE6A, PDE6B, PDE6H, PITPNA, PLAAT1, PRKCI, PRKCZ, PROM2, PTPN11, RAB2A, RAB8B, RBP7, RCBTB1, RD3L, RHO, RORA, RP1, RP1L1, RPGRIP1L, SCARB2, SCARF2, SEMA4B, SLC24A2, STX1A, TEP1, TFE3, TMEM80, TMTC1, TMTC2, TOP2A, TRDMT1, TSPAN11, TSPAN14, TTC6, TUB, UBA1, VANGL1, WASF1
Column: 41598_2021_3041_MOESM8_ESM.xlsx-工作表1-Paralog
Caption: There were three clusters contain known OS genes (Supplemental Table **S6**)  Supplementary Information 8

Paper: PMC8651667
